Source: Rummagene, which extracts columns of genes from supplementary tables. Genes are given as human symbols even where the study used another organism, and not in the table's order.

Genes (5): ACADS, CYP19A1, FTCD, G6PD, GOT2
Column: jhc-10-1673.nxml--Gene
Caption: ratio > 1 (Figure 2A and B). The coefficient of biomarkers was shown in **Table 2**  The Coefficient of the BiomarkersG6PDGOT2FTCDACADSCYP19A1

Paper: PMC10557974
